Paper: PMC7061982
Source: Rummagene, which extracts columns of genes from supplementary tables. Genes are given as human symbols even where the study used another organism, and not in the table's order.

Column: rstb20190334supp2.xlsx-K562_tagged-KAP1_MSMS-Results_K562_-_FLAG-HA_KAP1_IP_vs_CONTROL_MSMS_both_in_nuclear_extracts_and_in_chromatin_fraction
Caption: Supplementary Table
Genes (89): HNRNPU, HBA1, EEF1A1, NCCRP1, ALOX12B, RPS14, DDX21, ZMYM3, BLMH, H2AC1, PRDX1, SRSF7, HSPA5, ELAVL1, THRAP3, SPHKAP, ERH, TUBA1A, HNRNPD, ANXA2, H1-1, BCLAF1, DDX17, HNRNPA2B1, H1-2, CBX3, AZGP1, CHD3, RPS3, HNRNPA1L2, PRMT1, HSPA8, POLDIP3, RPS25, SF3A3, EEF1G, SF3A1, HNRNPA0, RPS4X, RPS3A, RPL31, CKAP5, RPS8, TSLIG2, HSPA1L, ACACA, TXN, SF3B1, PRDX2, SRSF1, GGCT, H2BC3, ACTA2, H1-5, LTF, HBB, CEP112, RUVBL1, SNRPA1, FUS, ACTB, IGLL5, CPA4, HSP90B1, SHROOM3, ALYREF, ILF2, HSPA9, CCNK, ACTL6A, RNMT, EIF4A1, KPLCE, GAPDH, CIRBP, HNRNPA3, H2AC4, MDM2, H1-10, SF3B3, HSPA2, CNTLN, H3-4, H2BC1, CLP1, H4C1, GAR1, SF3B2, CAT

Column: rstb20190334supp2.xlsx-K562_tagged-KAP1_MSMS-Unnamed_4
Caption: Supplementary Table
Genes (135): ZNF316, RPA1, GID4, TXN, HSPA1A, ZNHIT6, CCNK, MAGEB1, HSPA8, SRSF7, DHX15, IGLL5, MAEA, RBBP4, HNRNPA0, ACTB, UBA52, HNRNPK, SMARCE1, RPS16, TUBA1A, SYMPK, RANBP9, CBX5, TSLIG2, CBX1, DDB1, DDX17, RFC2, GGCT, PRICKLE3, MPG, HCFC1, H2AC1, HNRNPA1L2, HDAC1, AZGP1, SRSF3, PRSS3, H3-4, ELAVL1, AXL, SNRPA1, H4C1, MKLN1, H1-2, ACTA2, SF3B2, SF3B1, KPNA2, H1-5, HNRNPU, RCL1, PRMT1, CPSF2, KDM1A, HSPA9, DMBT1, CSTF2, HSPA2, YPEL5, WDR5, HNRNPAB, PC, GAK, CKAP5, ALYREF, RPS25, FUS, RFC4, DDX21, ERH, GAR1, H2AC4, KPLCE, HNRNPR, SRSF1, HNRNPH1, H2BC3, KPNB1, PRDX2, RUVBL1, SRSF5, HADHA, ZNF160, CDSN, HP1BP3, CNTLN, DIMT1, SF3B3, HSPB1, PPP1CA, RACK1, RANBP10, APOD, POLDIP3, HSPA5, HSPA1L, ZNF141, ACACA, PRMT5, HADHB, CBX3, ARMC8, HNRNPA2B1, CFAP20, H2BC1, TRIM28, HNRNPD, SF3A1, RPS4X, BCLAF1, ACTL6A, MDM2, RNMT, TFAM, RPS3, HSP90B1, HNRNPA3, CIRBP, RBMX, EEF1A1, THRAP3, MAGEC2, IPO8, LYZ, EIF4B, ZNF8, CAT, WDR26, GAPDH, RUVBL2, H1-1, ILF2, HBB

Column: rstb20190334supp2.xlsx-K562_tagged-KAP1_MSMS-Unnamed_8
Caption: Supplementary Table
Genes (120): ALYREF, H1-3, GAR1, DKC1, TUBA1A, ENO1, NOL7, PPIA, LMNA, HNRNPU, RBBP4, SF3B2, AZGP1, YWHAB, HSPA9, CIRBP, HNRNPD, UTP3, RSL1D1, BLMH, EEF1A1, ILF2, SMARCE1, OTOF, PRDX2, RPS3, HSPA5, HNRNPAB, BCLAF1, SNRPE, H3-4, HBB, PCNP, HSPA1L, SF3A1, ERH, SNRPD2, CNTLN, ACTB, SBSN, HNRNPA2B1, RUVBL1, THRAP3, IGLL5, GGCT, H1-10, RCL1, EBNA1BP2, BPTF, SF3B3, RPL29, PKM, VIM, MTA2, RPS4X, DHX15, RBM10, H2BC3, SRSF3, HNRNPA3, SNRPD3, H2BC1, HSPA8, LDHA, YBX3, NOP56, KRR1, HNRNPA1L2, HSPA1A, H1-1, RPL31, SUGT1, DMBT1, RPL14, PRSS3, FUS, H1-5, NCCRP1, SRSF7, MACROH2A1, RNMT, TSLIG2, ZMYM3, DDX21, H1-4, SF3B1, ANXA1, KRT13, RPS16, CBX3, ACTA2, POF1B, H2AC1, GAPDH, HSPA2, PIP, H4C1, TFAM, H2AC4, RPS8, RPS25, PRDX1, HSPB1, MCM6, RBMX, UBA52, ACTL6A, ANXA2, H1-2, SRSF1, CAT, TXN, RPS14, ACACA, LTF, RPL11, RPL24, CKM, EEF1G, HSP90B1

Column: rstb20190334supp2.xlsx-K562_tagged-KAP1_MSMS-Unnamed_12
Caption: Supplementary Table
Genes (334): HEMGN, ASAP2, MAGEA9, HBA1, RPS16, MB, IGLL5, ZNF600, PAXBP1, KPLCE, GAR1, HSPA14, LAMC2, HNRNPU, KRR1, DVL1, NIFK, SF3B1, CALML3, H1-10, BCL7A, NPM1, ILF2, PRPF19, PODNL1, DOCK8, MCM2, HNRNPD, H4C1, EIF4A3, ZNF124, H3-7, HADHA, RARS2, ACO1, EBNA1BP2, ALDOA, CPA4, TOP2A, CHTOP, RSL1D1, HSPA2, GLRA3, ZNF655, TUBB, OR10K1, RUVBL1, ZNF354A, HNRNPAB, TRIM28, ANAPC10, GSTA1, TONSL, TTLL12, RPS4X, MAGEC2, DDX27, SNRPB, ACTB, DSE, EXOC3L4, H1-1, RBBP4, KPNA2, FABP5, ZNF670, EIF4B, RTKN2, HNRNPM, TRA2A, TTLL6, HNRNPA0, FYB2, TOGARAM2, H1-3, SCYL2, ANXA1, MNDA, YBX1, CNTLN, H3-4, TXN, MTA2, RPS3, CDK11A, SRSF4, ARID1A, DDX50, MPHOSPH8, ST6GAL1, NECAB1, RPL14, DTD1, RNMT, RALY, MDM2, PCNP, PHTF1, OBSCN, HSPA5, HNRNPA3, ZNF34, ZC3H11A, PFKL, GAPDH, CIRBP, NUMA1, IPO4, POF1B, H2BC3, SMARCA5, ZNF792, BLMH, RBM8A, SF3B3, ZFP90, SBSN, HSP90AA1, RPL29, CBX5, HNRNPC, SRSF3, RPL23A, HNRNPR, SAFB, FBL, LMNA, H2AC1, AKAP5, H1-4, RALYL, CCDC86, ACTA2, NELFE, TOGARAM1, RACK1, HSPB1, SNRPF, SRSF7, PCNX4, PPP1CC, VSTM4, EEF1A1, HNRNPA1, F13A1, CUL4A, NCCRP1, RPL23, HBB, HAL, SNRNP40, HSPD1, ILF3, RILPL1, DDX21, MAGIX, RPS25, DHX15, HSPA1L, DNAH9, CUL4B, RSF1, GGCT, ZNF688, CSTB, RPS8, RPS6, MCM4, H1-5, ZNF184, TUBB1, ZSWIM1, WASL, REXO4, ZNF480, A2ML1, ZNF317, NXN, CEP290, TEX10, RPS20, ARAP1, ELAVL1, SMARCC1, ZNF8, CAT, HNRNPH1, SRSF5, RPS23, KRT13, PSMB5, AZGP1, HSP90AB1, MAGEB1, SPRR3, FLCN, ANKRD31, PIP, ENO1, SNRPD2, BCLAF1, KY, HSP90B1, YWHAB, ZNHIT6, OLFML2B, LPIN3, CCNL2, RPL24, RANBP9, ST7, RPL11, VIM, H2AC4, SMARCA4, HDAC1, ZNF273, HDAC2, CHAF1B, MTA1, SNRPE, ACACA, H1-2, ZNF669, RPS3A, POGK, RFC4, PSMA2, NOP58, ATP5F1A, UBA52, WDR26, PARP1, ALYREF, SNRPD1, CBX1, ZNF250, RPS2, TSLIG2, HNRNPA1L2, SF3B2, HNRNPUL2, TNXB, FUS, PRDX2, HSPA1A, SPATA31G1, CBX3, EIF6, TRA2B, LTF, H2BC1, HCFC1, HNRNPA2B1, PCDHGC3, CCT3, NHP2, SMARCE1, TEKT4, HNRNPCL1, THRAP3, RBBP7, VWA5B2, HEATR1, CRNN, NOL7, PABPN1, FAM53C, H2AZ2, HP1BP3, MACROH2A2, CSTF2, RPL6, VTN, RCL1, SMAP1, PRMT5, SMARCA1, SAP30BP, CTCF, TANK, ATP5F1B, HSPA8, KDM1A, EPS8L1, ZNF316, RPL8, NUP43, PRSS3, ZNF649, NOP56, ZNF160, POFUT1, AHNAK, DKC1, BUB3, ELMO1, SF3A1, RBMX, KIF1A, MACROH2A1, ANXA2, CAPN1, SMARCB1, RPL31, MCM6, TUBA1A, SRSF1, TFAM, NUCLEOLIN, HNRNPF, RBM10, ZNF141, YBX3, ZNF485, DDX41, KPNB1, METAP1, USP13, AHCTF1, HSPA9, CDSN, ZNF286A, RPS14, FBLL1, SYNCRIP, ZNF274, HNRNPK, ACTL6A, DDB1, WDR82, SEH1L, SNRPD3, RUVBL2
